Source: Rummagene, which extracts columns of genes from supplementary tables. Genes are given as human symbols even where the study used another organism, and not in the table's order.

Genes (5): TMPRSS2 ACE NRP1 ACE2 HPRT1
Column: fped-09-697390.nxml--Unnamed_0

Paper: PMC8355889
